Paper: PMC5620146
Source: Rummagene, which extracts columns of genes from supplementary tables. Genes are given as human symbols even where the study used another organism, and not in the table's order.

Column: oncotarget-08-66925.nxml--Symbol
Caption: value of key components of the OXPHOS complex. These results are summarized in Table **6**  Prognostic value of mitochondrial OXPHOS complexesNDUFA3NDUFB11NDUFS3NDUFB2NDUFB3NDUFS8NDUFB6NDUFA6NDUFA7NDUFA13NDUFS4NDUFA8NDUFV2NDUFV1NDUFA2NDUFS7NDUFA10NDUFA1NDUFA9NDUFS2SDHCSDHBUQCRFS1UQCR7UQCR6UQCRUQCR2COX6BCOX17COX10COX5BCOX7BCOX4NBCOX4I1COX8ACOX7AATP5CATP5G3ATP5LATP5GATP5J2PPA1ATP5J
Genes (43): ATP5F1C ATP5MC1 ATP5MC3 ATP5MF ATP5MG ATP5PF COX10 COX17 COX4I1 COX5B COX6B1 COX7A1 COX7B COX8A EMC8 NDUFA1 NDUFA10 NDUFA13 NDUFA2 NDUFA3 NDUFA6 NDUFA7 NDUFA8 NDUFA9 NDUFB11 NDUFB2 NDUFB3 NDUFB6 NDUFS2 NDUFS3 NDUFS4 NDUFS7 NDUFS8 NDUFV1 NDUFV2 PPA1 SDHB SDHC UQCR11 UQCRB UQCRC2 UQCRFS1 UQCRQ
